Gene lists read by software from the paper's tables and supplementary files (Rummagene). Names were converted to human gene symbols, whatever the organism studied; row order is not kept.

Genes (5): OXT, GAPDH, AVPR1A, TRPV1, OXTR
Column: 13041_2022_Article_927.nxml--Unnamed_0
Caption: The protocol of single-cell real-time PCR was modified from previous studies [**1**]  Primers for single-cell real-time PCROXTOXTRV1aRTRPV1Piezo2GAPDHβ-actin

Paper: PMC9082903
